Source: Rummagene, which extracts columns of genes from supplementary tables. Genes are given as human symbols even where the study used another organism, and not in the table's order.

Genes (337): ABCC1, ABL2, ACADSB, ACTA2, ACTN1, ADAM10, ADARB1, AGAP3, AKAP12, ALDH5A1, ANAPC7, AOAH, APEX1, APLP2, APP, ARCN1, ARHGAP17, ARHGAP19, ASPNAT, ATG13, ATP6V1H, ATXN1L, AUNIP, BAHD1, BAZ2A, BCKDHA, BCOR, BPTF, BRWD1, BTAF1, C19orf25, CAD, CALML4, CALR, CAPRIN1, CAV1, CAV2, CBX5, CCL2, CCN2, CCNL1, CCSAP, CD44, CD59, CDCA7, CDCA7L, CEP55, CERK, CHID1, CLTC, CNBP, CNIH4, COBLL1, COL1A1, COL5A1, COL6A1, COMT, COPB2, CORO1C, CPSF1, CSDE1, CSF3, CSTF1, CTSB, CUL3, DCPH1, DCTPP1, DDX17, DDX21, DDX3X, DEPDC1B, DHX36, DICER1, DNAJC16, DST, DUS1L, EDEM1, EDN1, EEF1D, EIF4A1, EIF4G1, EIF4H, EIF5A, EIPR1, ELP2, ENTPD4, ENTPD6, ENTREP3, EPB41L1, ERBB2, ETS2, EVL, EXT1, EZH2, FAM167A, FAM222B, FAR1, FARP2, FBXO33, FDFT1, FGD4, FHOD1, FKBP15, FN1, FNDC3A, FOXJ2, FOXK1, FSAF1, FXR1, GALR1, GBE1, GFM1, GFPT1, GGA3, GIT1, GPATCH8, GPR107, GPR35, GPR78, GRSF1, HDGF, HECTD1, HEG1, HEXIM1, HIF1AN, HNRNPA1, HNRNPU, HOXA9, HSPA5, IKBKB, IL33R, ILF3, IMP3, INSIG2, INSR, IQGAP1, IRAK4, IRF9, IRS4, JUN, JUNB, KAT6A, KCNC3, KCTD12, KDM4A, KDM6B, KHNYN, KIF1B, KIF5B, KIZ, KLHL28, KPNA4, KRAS, LAMB2, LARP1, LDLR, LIF, LIG3, LMLN, LMNB1, LTBP1, LYSMD3, LZTS2, MAP3K11, MATCAP2, MDC1, MECP2, MED6, MGAT4B, MGST2, MIB1, MICAL3, MIER3, MMP2, MMP3, MORF4L1, MRI1, MSH6, MTA1, MVB12B, MYC, MYH9, MYOF, NAPB, NDUFA13, NEDD4, NEFM, NFATC2IP, NIPAL3, NRIP1, NSMF, NUCLEOLIN, NUP50, NUP93, OSBPL2, P2RY11, PABPC3, PAFAH1B2, PARP1, PCDHGA6, PCGF5, PDE4D, PHTF2, PIGG, PLAAT3, PLAU, PLEC, PLOD2, PLS3, PLXNA1, PMPCB, PNPO, POGZ, PON2, POU2F1, PPARG, PPM1F, PPP1R9A, PREB, PRKCA, PRKDC, PRPF8, PSIP1, PSMD5, PTAR1, PTPN14, RAB12, RAB1B, RALGAPA2, RALGAPB, RANBP3, RANBP6, RAP2C, RASSF3, RBM14, RBM41, RBM47, RHEB, RNF19A, RPL15, RPS4X, SEC11A, SEC24C, SEMA4C, SERPINE2, SF3B1, SF3B3, SFTPB, SHOC2, SIRT1, SKI, SLC16A3, SLC19A2, SLC1A5, SLC25A53, SLC2A3, SLC30A7, SLC46A1, SLIT2, SMAD4, SMARCA2, SMARCE1, SMOC1, SNAP29, SORL1, SOX9, SRD5A1, SRRM2, SRSF1, ST3GAL1, STAG2, SULT1E1, SYNE1, TAF6, TAF6L, TARS1, TET2, TGFB1, TGFBR1, THBS1, THRAP3, TMEM131, TMEM164, TMEM170A, TMEM18, TMEM97, TMOD3, TNFRSF10A, TNPO2, TNRC6A, TNRC6B, TRABD, TRIB3, TRIM11, TRIM59, TSPAN2, TSPO, TXNDC12, U2SURP, UBE2G1, UBE2H, UBE4A, UNC50, UNG, USP24, USP37, USP6NL, VCPKMT, VPS36, WASL, WDR6, WDTC1, WHAMM, WIPI2, WNK1, XRN2, YAP1, YWHAB, ZBTB40, ZBTB5, ZBTB8A, ZCCHC2, ZDHHC9, ZMPSTE24, ZMYM4, ZNF10, ZNF264, ZNF280B, ZNF354C, ZNF43, ZNF433, ZNF460, ZNF507, ZNF543, ZNF629, ZNF768, ZSWIM4
Column: oncotarget-08-96154-s004.xls-Targets-HG-IEN_vs_NM-Unnamed_19
Caption: were related to ‘microRNAs in cancer’, ‘proteoglycans in cancer’, ‘hepatitis B’ and ‘cell cycle’ (**Supplementary Table 4**)

Genes (1484): AAK1, AARS2, ABCB7, ABCE1, ABCF2, ABHD13, ABHD2, ABHD5, ABL1, ABLIM1, ABR, ABRACL, ABRAXAS2, ACACA, ACBD3, ACBD5, ACOT8, ACTG1, ACVR1, ACVR2B, ADAR, ADARB1, ADAT2, ADD1, ADI1, ADNP2, AFAP1, AGAP1, AGFG1, AGO1, AGRN, AHDC1, AK2, AKAP13, AKR1A1, AKT1S1, ALDOA, ALKBH5, AMIGO2, AMMECR1, AMOTL1, ANAPC15, ANAPC5, ANGEL2, ANKHD1-EIF4EBP3, ANKIB1, ANKRD10, ANKRD13C, ANKRD52, AP1S2, AP2A2, AP2B1, APAF1, APBB3, APH1A, APLNR, APLP2, APP, APPBP2, ARAP2, ARCN1, AREL1, ARF1, ARF4, ARFGAP2, ARHGAP1, ARHGAP12, ARHGAP24, ARHGAP32, ARID3A, ARID4B, ARID5B, ARL6IP1, ARL8B, ARPC1A, ARPC2, ARRDC3, ARSJ, ASAP1, ASAP2, ASB8, ASF1B, ASH1L, ASPSCR1, ATAD2B, ATF7, ATG101, ATG13, ATG14, ATG16L1, ATG2B, ATG3, ATG4B, ATG4D, ATM, ATOSA, ATP11A, ATP11B, ATP13A3, ATP1A1, ATP2A2, ATP5F1B, ATP5F1E, ATP5IF1, ATP5PB, ATP6V0D1, ATP6V0E1, ATP6V1E1, ATPAF1, ATRAID, ATXN1, ATXN10, ATXN1L, ATXN3, AURKB, AXL, B2M, B4GALT2, B4GALT5, BAG3, BAG5, BAG6, BAHCC1, BAK1, BAMBI, BAZ2A, BCAT1, BCL2L11, BCL2L2, BECN1, BEND3, BEX3, BICD2, BIRC6, BLCAP, BLOC1S4, BLTP1, BLTP2, BMP6, BMPR2, BORA, BORCS7, BRAF, BRD2, BRD4, BROX, BRPF1, BRWD1, BTBD10, BTBD3, BTF3L4, BTG1, BTN2A1, BUD23, BYSL, C19orf25, C2CD5, C2orf68, C6orf47, C6orf62, CA12, CABIN1, CACNB2, CALM2, CAND1, CANX, CAPN1, CAPRIN1, CAST, CAV2, CBFA2T2, CBFB, CBX5, CBX6, CBY1, CCDC126, CCDC137, CCDC142, CCDC32, CCDC71L, CCDC85B, CCNA2, CCNB1, CCND2, CCNG2, CCNI, CCT3, CCT5, CCT6A, CCT8, CD274, CD2AP, CD34, CD4, CDC20, CDC42BPB, CDC50A, CDC5L, CDCA3, CDK1, CDK19, CDK5R1, CDK6, CDKN1A, CDKN1B, CDPF1, CDS1, CDV3, CEBPG, CELF1, CELSR1, CEND1, CENPF, CENPQ, CEP120, CEP350, CEP55, CEP68, CHCHD3, CHD8, CHD9, CHEK1, CHERP, CHMP7, CHST10, CHST15, CHTOP, CHUK, CIAO2B, CIC, CKAP2, CLCN5, CLIC4, CLIP1, CLN6, CLPB, CLPTM1, CLTC, CMIP, CMTR2, CNIH1, CNIH4, CNKSR3, CNOT1, CNOT4, CNOT6, CNOT7, CNOT8, CNOT9, CNPY3, COL18A1, COL1A1, COL6A3, COPS2, COPS7B, COPZ1, COQ9, COX10, COX5B, COX7A2, CPEB4, CPSF6, CRAMP1, CREB1, CREB5, CREBRF, CRIM1, CRLS1, CRTC2, CRTC3, CSDE1, CSF1, CSK, CSNK1A1, CSNK1D, CSRNP1, CSRNP3, CTBP2, CTNND1, CTSA, CUL7, CXCL5, CXCL6, CYB561, CYB561D2, CYLD, CYP27A1, CZIB, DAAM1, DAD1, DAG1, DAPK3, DCAF11, DCAF12, DCAF13, DCAF7, DCAF8, DCBLD2, DCHS1, DCP2, DCPH1, DCPS, DCTPP1, DCUN1D3, DDA1, DDAH1, DDI2, DDIAS, DDR1, DDR2, DDX17, DDX21, DDX27, DDX3Y, DDX5, DDX6, DENND4B, DEPDC1, DEPP1, DGKH, DGKZ, DHCR24, DHPS, DHX30, DHX34, DHX37, DICER1, DIDO1, DIP2B, DIPK1B, DKK1, DLG1, DLG5, DLL1, DMAC2, DMKN, DMRT3, DNAAF5, DNAJA1, DNAJA2, DNAJB9, DNAJC28, DNM1L, DNM2, DNTTIP2, DOCK6, DOCK9, DORIP1, DPP8, DPY19L1, DSC2, DST, DUS1L, DUS3L, DUSP14, DUSP7, DUT, DYNC1LI2, DYNLL2, E2F1, E2F2, E2F7, EAPP, EDIL3, EDN1, EEF1D, EFCAB14, EFHD2, EFNA3, EFNB2, EGFR, EGLN3, EHD4, EIF2AK2, EIF2B5, EIF3F, EIF3I, EIF3L, EIF4EBP2, EIF4G2, EIF4H, EIF5, EIF5B, ELK4, ELL, ELOA, ELOC, EMC3, EMP1, EMP2, EMSY, ENDOD1, ENPP4, ENPP5, EOGT, EP300, EPAS1, EPB41L2, EPC1, EPHA2, EPHA4, EPHA7, EPHB4, EPS15, ERBIN, ERCC4, ERF, ERGIC1, ERMP1, ERN1, ERP44, ESCO2, ESF1, ESR1, ESRP2, ESS2, EXOC5, EXOSC6, F2RL1, FAABTP, FAF2, FAM110C, FAM120A, FAM135A, FAM20A, FAM20B, FAM217B, FAM43A, FAM50B, FANCF, FASN, FASTK, FASTKD4, FAT3, FBXL3, FBXL5, FBXO21, FBXO28, FEM1B, FEM1C, FEZ2, FGFR1, FICD, FITM2, FJX1, FLNB, FLOT1, FLYWCH2, FMNL3, FN1, FNDC3B, FNTB, FOS, FOSL2, FOXA1, FOXF2, FOXK2, FOXM1, FOXN2, FRMD6, FXR1, FYCO1, FZD3, FZD5, FZD6, G0S2, G3BP1, G6PC3, G6PD, GADD45A, GADD45B, GAK, GAREM1, GAS1, GAS2L1, GATC, GCC1, GDI1, GEMIN7, GET4, GFPT1, GGA2, GGCT, GIGYF1, GLB1L, GLCE, GLP2R, GLYR1, GMFB, GNA13, GNAI2, GNG12, GNPNAT1, GNS, GOLPH3L, GOLT1B, GOSR1, GOT2, GP2, GPI, GPR63, GPRC5A, GPT2, GRAMD1B, GRB10, GRB2, GRINA, GRK2, GRN, GRSF1, GSK3B, GSPT1, GTF2A1, GTF2H1, GTF2I, GTF3C2, GTPBP10, GUCY1A1, GXYLT1, H1-2, H3-3B, H3C2, H4C5, HADHB, HAPSTR1, HAUS8, HCFC2, HDAC7, HDDC2, HDGF, HEATR1, HECA, HELB, HERC3, HERC6, HGSNAT, HIC2, HIF1A, HIF1AN, HIPK3, HIVEP1, HIVEP3, HK2, HLA-C, HM13, HMCN1, HMGA2, HMOX2, HNRNPK, HNRNPM, HNRNPUL1, HOXA3, HOXA5, HOXA9, HOXB3, HP1BP3, HPRT1, HPS6, HRAS, HRK, HS6ST2, HSP90AA1, HSPA8, HSPE1, HSPG2, HUWE1, IER3IP1, IFI30, IFITM1, IFNAR2, IFRD2, IGF2BP1, IKZF2, IL6ST, ILF2, ILF3, ILK, ING1, INHBA, INKA2, INO80, INO80D, INPP5F, INSIG1, INTS1, INTS14, IPO5, IPO8, IQGAP1, IRF1, IRF2BP2, IRF2BPL, IRF6, IRF8, ISG20L2, ITGA5, ITGA6, ITGB8, ITM2B, ITPA, ITPK1, JADE1, JAK1, JARID2, JCAD, KANK2, KANSL1, KAZN, KBTBD7, KBTBD8, KCNQ5, KCTD10, KCTD20, KDELR2, KDM1A, KDM2A, KHNYN, KIAA1549, KIF14, KIF16B, KIF1B, KIF20A, KIF2C, KIFAP3, KLF13, KLF16, KLF3, KLF4, KLF6, KLHL15, KLHL20, KLHL21, KLHL3, KLHL5, KLK2, KLLN, KMT2A, KMT2B, KMT2C, KMT2D, KMT2E, KNTC1, KPNA1, KPNB1, LAMA4, LAPTM4A, LARP4, LARP4B, LARS1, LATS2, LBR, LCAT, LCLAT1, LCOR, LDHA, LDLR, LDOC1, LGALS8, LGALSL, LIPA, LIPG, LIPT1, LMBR1, LMLN, LMNA, LMO4, LMTK2, LMX1B, LONRF1, LONRF3, LOXL2, LPCAT1, LPGAT1, LPIN1, LPP, LRATD2, LRFN3, LRIG1, LRP8, LRRTM4, LTBP1, LXN, LYPD1, LYPLA1, LYSMD1, LZIC, LZTR1, M6PR, MACF1, MACIR, MAFB, MAFF, MAL2, MAP1B, MAP2K6, MAP3K14, MAP3K9, MAPKAP1, MAPKAPK5, MAPRE3, MARF1, MARK2, MARS2, MAT2B, MAVS, MAZ, MB21D2, MBD2, MBNL1, MBNL3, MBOAT7, MCM7, MCPH1, MDFIC, MDM4, MECP2, MED12, MED13, MED13L, MED14, MED15, MED17, MED23, MELK, MEOX2, MET, METTL16, METTL25B, METTL2A, MFSD11, MFSD12, MGAT4A, MGAT4B, MGST1, MID1IP1, MIDN, MIER1, MIER3, MIGA1, MIMS1, MINDY2, MINK1, MIOS, MITD1, MLEC, MLLT1, MLLT10, MLLT6, MMD, MMGT1, MMRN1, MNAT1, MOCOS, MPDU1, MPDZ, MPHOSPH9, MPI, MREG, MRPL15, MRPL17, MRPL24, MRPL28, MRPS27, MRTFA, MSMO1, MTA2, MTCL1, MTHFD2, MTMR12, MTMR4, MTMR6, MTMR9, MTR, MYC, MYG1, MYH6, MYO1C, MYO1D, MYO5A, MYT1L, MZT1, N4BP2L2, NAA25, NAA30, NAA50, NABP1, NACC2, NCBP1, NCEH1, NCKAP1, NCKIPSD, NCOA4, NCOR2, NDEL1, NDRG3, NDUFA5, NDUFA7, NDUFV1, NEO1, NEURL4, NF2, NFE2L1, NFIA, NFIB, NFKB1, NFKBIA, NFX1, NFYA, NFYC, NHSL2, NIBAN1, NID1, NKAPD1, NKIRAS2, NOC2L, NOL11, NOLC1, NOP9, NPDC1, NPEPL1, NPPC, NPTN, NPTX1, NPY1R, NR2C2AP, NR3C1, NRARP, NRAS, NRBF2, NRBP1, NREP, NRIP1, NRP1, NSD1, NSD3, NTNG1, NUCKS1, NUDCD3, NUDT3, NUFIP2, NUP153, NUP160, NUP58, NUP93, OAS3, OAT, OBI1, OCRL, OPN3, ORC6, ORMDL1, OSBP, OSMR, OTUD3, OTUD4, OXA1L, P3H2, PAFAH1B1, PAFAH1B2, PAN2, PANX1, PAQR4, PARK7, PARP1, PARP14, PARP16, PARVA, PBXIP1, PCDH10, PCNX1, PCYT1A, PDCL, PDE3A, PDE4DIP, PDE7B, PDIA3, PDIK1L, PDRG1, PDZD11, PDZD8, PEA15, PECAM1, PFKFB3, PFKL, PGK1, PGM2L1, PHAF1, PHAX, PHC2, PHC3, PHF10, PHF20, PHF6, PHF8, PHGDH, PHLDA1, PHLPP2, PI4K2A, PI4KB, PIGA, PIGS, PIK3CB, PIK3R2, PIKFYVE, PIP4P1, PIP4P2, PLAGL2, PLCL2, PLEKHF2, PLEKHM2, PLOD2, PNMA1, POC1B-GALNT4, POGK, POGLUT3, POGZ, POLE4, POLG, POLR1A, POLR1B, POLR1F, POLR2B, POLR2D, POLRMT, POP7, POU2F1, POU3F2, PPARG, PPARGC1B, PPHLN1, PPIF, PPIL2, PPM1F, PPP1CC, PPP1R10, PPP1R12B, PPP1R15B, PPP1R16A, PPP1R37, PPP1R7, PPP2CA, PPP2R5B, PPP2R5C, PPP2R5E, PPP3R1, PPP4R3A, PPP6R1, PPRC1, PRAG1, PRDM11, PREB, PRKAA1, PRKAR1A, PRKD3, PRNP, PRPF8, PRR14, PRRC1, PRRC2A, PRRG4, PRUNE2, PSAP, PSMD1, PTEN, PTER, PTGES3, PTP4A1, PTPN14, PTPN4, PTPRB, PTPRD, PUF60, PUM1, PUM2, PURA, PURB, PURG, PXDN, PXK, PYGL, QKI, QRICH1, QSER1, QSOX2, R3HDM4, RAB14, RAB1A, RAB1B, RAB30, RAB34, RAB3GAP2, RAB40B, RAB5A, RAB5B, RAB5C, RABGAP1, RABGEF1, RAD1, RAD21, RAD51C, RAD54L2, RAI1, RAI14, RALGAPA2, RALGAPB, RALY, RAN, RAP1A, RAP2C, RAPGEF2, RASA1, RASAL2, RASSF3, RAVER1, RB1, RBBP5, RBBP6, RBBP8, RBM12, RBM24, RBM25, RBM33, RBM4, RBM8A, RBMS2, RC3H1, RC3H2, RDH11, RDX, REEP2, REEP3, RELA, RELCH, REST, RETREG2, REXO1, RFX1, RFX7, RGL2, RHOA, RIC8A, RIPK4, RLIM, RNF103, RNF114, RNF166, RNF182, RNF213, RNF24, RNF26, RNF34, RNF38, RNF4, RNF41, RNF6, RNH1, RNPEP, RNPEPL1, ROCK1, ROCK2, RPA2, RPL13A, RPN1, RPRD1B, RPRD2, RPS11, RPS6, RPS6KA5, RPS6KB1, RPTOR, RRAGD, RRM2, RRP12, RSPRY1, RTCA, RTL6, RTN4, RUNDC1, RUNX3, RXRB, SALL3, SAMD8, SAMTOR, SAR1B, SASH1, SAT1, SATB2, SBF2, SCAF1, SCAMP2, SCAMP4, SCML2, SCO1, SDC4, SDF2, SDHAF2, SDHC, SDR39U1, SECISBP2L, SEL1L3, SELENOK, SEMA3A, SEMA3F, SENP3, SERBP1, SERINC3, SERPINE2, SERTAD2, SESN2, SESTD1, SETD4, SETD5, SETDB1, SF3A2, SFT2D2, SFXN1, SH2D3C, SH3BP5, SH3PXD2A, SHANK2, SHKBP1, SHOC2, SIX4, SKA3, SLAIN1, SLC16A7, SLC19A2, SLC25A12, SLC25A25, SLC25A3, SLC25A44, SLC2A4RG, SLC30A1, SLC35D1, SLC35E1, SLC35F6, SLC38A1, SLC38A2, SLC39A13, SLC39A8, SLC41A1, SLC41A3, SLC44A1, SLC44A2, SLC46A1, SLC66A3, SLC71A1, SLC7A1, SLC7A11, SLF1, SLF2, SLMAP, SMAD4, SMAD5, SMARCAD1, SMARCD2, SMC4, SMG1, SMG7, SMOC1, SNAP25, SNAP47, SNAPIN, SND1, SNIP1, SNN, SNRNP40, SNRPD1, SNX12, SNX17, SNX2, SNX27, SOAT1, SOBP, SOCS6, SOD2, SON, SOS1, SOX12, SOX4, SP1, SPART, SPATA2, SPEN, SPHK2, SPIN4, SPOPL, SPPL2A, SPRY1, SPTBN1, SPTSSA, SPTY2D1, SQSTM1, SRPK1, SRPRB, SRRM2, SRSF1, SRSF2, SRSF7, SS18, SSBP3, SSH1, SSR1, ST3GAL5, STAB1, STAT3, STAU1, STC1, STC2, STEAP4, STK38, STK38L, STK4, STMP1, STON2, STX16, STX3, STX6, STXBP2, SUDS3, SUGT1, SULF1, SUSD6, SUZ12, SYBU, SYNCRIP, SYNJ2, SYNM, SYNRG, SZRD1, TAC1, TACC1, TAF2, TAF4, TAF5L, TAL1, TANC1, TAOK1, TAOK2, TARDBP, TARS1, TASOR, TASP1, TBC1D10B, TBC1D13, TBC1D2, TBC1D4, TBC1D9, TBKBP1, TBL1XR1, TBL3, TBP, TCF20, TCF4, TEAD1, TENM2, TENT5A, TERF2, TES, TET2, TET3, TEX2, TEX261, TGFBR2, TGFBRAP1, TGIF1, TGIF2, TGOLN2, THOP1, THRA, TIE1, TIMM17A, TIMM23, TLN1, TMBIM1, TMBIM6, TMCC1, TMED10, TMED4, TMED7, TMED7-TICAM2, TMEM167A, TMEM170A, TMEM184B, TMEM245, TMEM250, TMEM43, TMEM63A, TMEM9, TMEM9B, TMOD3, TMPO, TMPRSS2, TNF, TNFRSF1B, TNPO1, TNPO3, TNRC18, TNRC6A, TNRC6B, TNRC6C, TNS1, TOB1, TOB2, TOGARAM1, TOM1L2, TOP2A, TOR1AIP2, TP53INP1, TP53INP2, TPD52L1, TPST2, TPT1, TPX2, TRAF4, TRAP1, TRERF1, TRIB1, TRIM11, TRIM25, TRIM28, TRIM37, TRIM38, TRIM4, TRIO, TRIOBP, TROAP, TRPS1, TSC1, TSC22D1, TSC22D2, TSHZ1, TSPAN13, TSPAN18, TSPYL1, TTC3, TTC39A, TTC39C, TTI1, TTLL12, TUB, TUBA4A, TUBB, TUBB3, TUBB4B, TUBB6, TUBG1, TUBGCP4, TUFM, TULP4, TUSC2, TWF1, TXNIP, TXNRD3, UBA2, UBA7, UBAP2, UBAP2L, UBB, UBC, UBE2D3, UBE2K, UBE2V2, UBE2W, UBE3B, UBE3C, UBE4A, UBE4B, UBN2, UBR4, UBR7, UBXN2A, UCHL3, UGT8, UHMK1, ULK2, UNC13B, UQCR10, UQCRB, UQCRC1, UQCRQ, URI1, USF1, USP24, USP31, USP33, USP47, VAMP3, VANGL1, VASH1, VAT1, VCF1, VEZF1, VGLL4, VHL, VLDLR, VPS13D, VPS37A, VPS4B, VTI1B, WAC, WAPL, WARS1, WASL, WBP1, WDFY1, WDR1, WDR20, WDR33, WDR36, WDR47, WDR6, WDR74, WDR81, WDR82, WIPF2, WNK1, WNT10B, WSB2, XPO7, YIF1A, YOD1, YWHAB, ZBED3, ZBTB18, ZBTB33, ZBTB35, ZBTB38, ZBTB4, ZBTB41, ZBTB47, ZBTB7A, ZBTB7B, ZBTB8A, ZC3H12C, ZCCHC14, ZDHHC23, ZDHHC7, ZFC3H1, ZFHX3, ZFP36, ZFP41, ZFR2, ZFYVE26, ZFYVE9, ZIC5, ZKSCAN1, ZMAT3, ZMIZ2, ZNF107, ZNF12, ZNF134, ZNF17, ZNF207, ZNF217, ZNF219, ZNF224, ZNF24, ZNF250, ZNF264, ZNF3, ZNF337, ZNF408, ZNF451, ZNF460, ZNF462, ZNF526, ZNF567, ZNF592, ZNF614, ZNF649, ZNF652, ZNF678, ZNF680, ZNF692, ZNF711, ZNF792, ZNF800, ZNF853, ZNF92, ZNHIT1, ZSCAN25, ZSCAN9, ZSWIM6
Column: oncotarget-08-96154-s004.xls-Targets-HG-IEN_vs_NM-Unnamed_23
Caption: were related to ‘microRNAs in cancer’, ‘proteoglycans in cancer’, ‘hepatitis B’ and ‘cell cycle’ (**Supplementary Table 4**)

Genes (584): ABCB7, ABCC3, ABHD2, ABL1, ABL2, ACSL4, ACVR2B, ADAM10, ADCY6, ADD3, ADSL, AGO1, AGO2, AGO3, AGPAT3, AIFM2, AKAP13, AKAP5, AKAP9, ALCAM, ALDH7A1, ALKBH5, AMD1, ANGEL1, ANKRD13B, ANKRD40, ANLN, ANXA7, AP3M1, APBB2, ARF3, ARHGAP1, ARID4B, ARID5B, ARL2BP, ARL6IP1, ARPC5, ASF1A, ASPM, ATF1, ATP1B1, ATP5MK, ATP6AP2, ATP6V0D1, ATP6V1D, AUP1, AURKB, AUTS2, B4GALT1, B4GALT5, BCL7A, BHLHE40, BIRC6, BMPR2, BNC1, BOD1L1, BRD4, BRF1, BRIP1, BRWD3, BTBD3, BTG1, C11orf24, C4orf46, CA12, CAMK2D, CAND1, CAPN8, CAPZA1, CASD1, CBL, CBX1, CBX5, CBX6, CCDC117, CCDC15, CCDC85C, CCDC88C, CCND1, CCNI, CCNT2, CCT4, CD38, CD4, CD47, CDC25A, CDC5L, CDK1, CDK16, CDKN1A, CDS2, CEMIP, CEP85, CHD2, CHERP, CHML, CLDND1, CLN6, CMPK1, CMTM4, CNBP, CNIH1, CNOT11, COL4A1, COL5A1, COMMD2, COMMD8, CPEB2, CRIP3, CUL5, CUTA, CXADR, DAPK1, DAZAP2, DCAF10, DCAF16, DCAF6, DCBLD2, DCN, DDIT4, DDX31, DDX3X, DDX52, DEF8, DENND1B, DENND6A, DENR, DHX36, DICER1, DIP2A, DNAJA1, DNAJC9, DR1, DTL, DUSP1, DYNLL2, DYRK1A, DZIP1, E2F1, ECI2, ECPAS, EEF2, EFNB2, EGLN3, EIF3F, EIF4A1, EIF4G1, EIF5A, EIF5A2, ELK4, EMC8, EPRS1, ERAP1, ERGIC3, ERRFI1, FAM222B, FAM53C, FAM91A1, FANCA, FASTK, FAU, FBF1, FBN1, FBXO34, FGF5, FJX1, FZD3, G3BP1, GART, GNL1, GOLGA3, GOSR2, GPCPD1, GPD1L, GPT2, GRPEL2, H2AC25, H2AC6, H2AZ2, H3C1, H4C16, H4C5, HACD3, HBP1, HEATR5B, HELLS, HERC3, HHATL, HIF1AN, HIPK1, HLA-B, HLA-E, HMGA1, HMGXB4, HNRNPA1, HNRNPA2B1, HOXA9, HP1BP3, HS6ST2, HSBP1, HSPA12A, HSPG2, HUWE1, IDI1, IFT122, IGF2BP1, IGFBP4, IGSF3, IGSF9, IL13RA1, IL17REL, IMMP2L, IMPDH1, INO80D, INPP5F, INTS14, IPO4, IPO7, IPO9, IQGAP3, IREB2, IRF4, IRS2, IRS4, ISCU, JAK1, JMJD7, JUN, KAT2B, KBTBD8, KCTD11, KCTD12, KIAA1586, KIF21A, KIF23, KMT2D, KPNB1, LBR, LENG8, LGALS3BP, LIN7C, LONRF2, LPAR1, LRRC8A, LTAP1, LUZP1, MAP1B, MAP2K3, MAP6, MAPK8, MAPRE1, MAPRE3, MARVELD1, MARVELD2, MCM3, MCTP2, MEA1, MED13, MED30, MEF2B, METTL25, MGAT2, MIA3, MKI67, MKLN1, MOSMO, MPV17, MPZL1, MRFAP1, MRPL19, MRPS10, MRS2, MSH6, MSI2, MTF1, MTMR1, MTUS1, MYADM, MYB, MYL12A, MYPOP, NAA40, NCAPG2, NCDN, NDRG4, NDST3, NFKBIA, NFYA, NHLRC2, NHS, NKIRAS2, NME4, NMNAT2, NOP9, NR1D2, NR2C2, NR2F2, NR3C1, NR6A1, NRIP1, NSD1, NSMAF, NUDCD1, NUDT21, NUFIP2, NUP133, NUP58, NUP88, OBSCN, OGA, OPHN1, OR10T2, ORMDL1, ORMDL3, OSBPL8, PABIR2, PABPN1, PAFAH1B1, PAK2, PAM, PAPSS2, PAWR, PAX6, PBRM1, PCID2, PCNT, PCSK6, PDHX, PDS5B, PFKFB2, PFKM, PHACTR2, PHB2, PHF10, PHF13, PIEZO2, PIGP, PILRB, PITPNB, PLAA, PLD5, PLEKHF2, PLIN3, PMAIP1, PNP, PNPLA7, POU2F1, POU4F1, PPARA, PPAT, PPFIA2, PPIC, PPM1B, PPP1CB, PPP1R15B, PPP4R3A, PRDX1, PRKCI, PRKG1, PRMT2IP, PRRC1, PRRC2B, PTBP1, PTEN, PTP4A1, PTPN1, PTPN14, PTPN4, QKI, RAB11A, RAB11FIP4, RAB12, RAB18, RAB30, RAB31, RAB5B, RACGAP1, RAD54L2, RAN, RAP2A, RBM12B, RBM25, RDX, REEP5, RFC1, RGMB, RHNO1, RHOA, RHOB, RLF, RLIG1, RMND5A, RND3, RNF10, RNF114, RNF220, RNF31, ROBO3, RPAIN, RPL11, RPL15, RPL37, RPLP0, RPS6KA5, RRP1B, RTN3, RTN4, S100PBP, SAMD8, SATB2, SBDS, SCAMP2, SCD5, SDC4, SEC61A1, SEH1L, SELENOH, SELENOT, SERINC1, SERPINB6, SERPINE1, SERTAD4, SETD2, SF3B4, SFT2D2, SGK1, SGPL1, SHCBP1, SHISA2, SHISA5, SHTN1, SIM2, SKIL, SLC11A2, SLC16A1, SLC16A7, SLC19A2, SLC25A3, SLC25A36, SLC35A4, SLC35B2, SLC37A3, SLC37A4, SLC38A2, SLC39A10, SLC6A9, SLC7A6, SLC9A6, SMG8, SMIM13, SMIM14, SMPD1, SNAP25, SNAPC4, SNRNP70, SNX3, SOCS7, SOD1, SON, SP3, SPATA33, SPEN, SPRY4, SRPK1, SRSF1, SRSF5, SS18, SSR2, STEAP3, STK17B, STOM, STON2, STRAP, SURF4, SYCN, SYF2, SYNCRIP, SYNRG, TAB1, TACC1, TAOK1, TBL1XR1, TENT5C, TET3, TGIF2, TIGD2, TIMM17A, TIPRL, TLE3, TM9SF2, TM9SF3, TMBIM1, TMEM178B, TMEM192, TMEM43, TMEM65, TMEM94, TMOD2, TMUB2, TMX3, TNKS2, TNPO1, TNRC18, TNRC6A, TRAF4, TRAPPC4, TRIM11, TTBK2, TTC39A, TTN, TUBA1B, TUBA1C, TULP4, TYMS, UBAP2L, UBE2C, UBE2E3, UBE2K, UBE2Q1, UBE2W, UBP1, UBQLN1, UBR4, UCHL1, UHMK1, URB1, USH2A, USP1, USP2, USP31, USP38, USP46, USP5, UTP23, VAMP2, VCP, VPS4B, VWDE, WDFY1, WDR26, WDR54, WDR6, WEE1, XBP1, XRCC5, XRN2, YAF2, YOD1, YRDC, YTHDF3, YWHAB, YWHAZ, ZBED6, ZBTB21, ZBTB37, ZBTB38, ZC3H4, ZCCHC2, ZDHHC17, ZFAND6, ZFP36, ZHX2, ZIC2, ZIC5, ZNF101, ZNF112, ZNF124, ZNF146, ZNF207, ZNF267, ZNF408, ZNF44, ZNF451, ZNF490, ZNF514, ZNF623, ZNF639, ZNF644, ZNF678, ZNF830, ZNF85, ZNRF3, ZSWIM6, ZZEF1
Column: oncotarget-08-96154-s004.xls-Targets-HG-IEN_vs_NM-Unnamed_25
Caption: were related to ‘microRNAs in cancer’, ‘proteoglycans in cancer’, ‘hepatitis B’ and ‘cell cycle’ (**Supplementary Table 4**)

Genes (1128): ABCC1, ABHD3, ABL1, ABL2, ABTB1, ACIN1, ACLY, ACSS1, ACTG1, ACTMAP, ACTR2, ACTR3, ADAM17, ADAMTS4, ADAMTS5, ADAR, ADARB1, ADD1, ADIPOR2, ADM, ADNP, ADRM1, AEN, AFAP1, AFDN, AFMID, AGO1, AGO2, AGO3, AGPS, AHNAK, AIRIM, AKAP1, AKAP19, AKIRIN1, AKT1, ALDH1A3, ALDH4A1, ALG9, ALPK3, AMD1, AMFR, ANAPC16, ANKIB1, ANKRD42, ANKRD50, ANPEP, AP1B1, APP, ARCN1, AREL1, ARF1, ARF3, ARF6, ARFGEF2, ARHGEF12, ARID1A, ARID2, ARID3A, ARID3B, ARMCX2, ARMCX4, ARMH3, ARRDC3, ASPHD1, ATL3, ATP11B, ATP1B1, ATP2A2, ATP5F1A, ATP5F1B, ATP5MC2, ATP6V1B2, ATP6V1G1, ATR, ATXN1, ATXN2L, AURKB, AXIN1, AXIN2, B3GLCT, B3GNT5, B4GALT1, B4GALT3, BACH1, BAK1, BASP1, BAZ2A, BBC3, BCAT1, BCKDK, BCL2, BCL2L12, BCL2L13, BCL3, BCL9, BCOR, BHLHE40, BIRC6, BLZF1, BMF, BMP2, BMPER, BMPR1B, BOD1L2, BRD4, BRPF1, BRPF3, BRWD1, BSG, BTBD1, BTBD3, BTG2, BTN3A3, BUB1B, C18orf54, C21orf58, C2CD2L, C8orf88, CA12, CAAP1, CACHD1, CALU, CAMSAP2, CAMSAP3, CAPN15, CAPNS1, CAPRIN1, CAPZA1, CARHSP1, CARM1, CBFB, CCDC124, CCDC142, CCDC80, CCNE1, CCNT2, CD2AP, CD320, CD4, CD59, CD81, CDC25A, CDC27, CDC42BPA, CDC6, CDCA3, CDCA4, CDCA8, CDH11, CDH13, CDIP1, CDK12, CDK13, CDK16, CDKN1A, CDKN1B, CDKN2B, CDR2L, CDYL2, CEBPG, CEMIP2, CENPF, CEP128, CEP170, CEP350, CFLAR, CHAC1, CHAMP1, CHD1, CHD5, CHD7, CHD8, CHMP3, CHPF2, CLN6, CLOCK, CLTC, CMPK1, CMTM4, CNGB1, CNOT1, CNOT11, CNOT12, CNP, CNST, COBL, COG3, COL18A1, COPS7B, COPZ1, COX10, COX7A2L, COX7C, CPSF6, CREB1, CREB3L2, CREBBP, CRK, CRKL, CRTAP, CRTC1, CSDE1, CSPG4, CSRNP1, CSRNP2, CTDSP1, CTNNA1, CTNNB1, CTPS1, CUL1, CYP24A1, DAAM1, DCP2, DDI2, DDR1, DDX17, DDX3X, DDX42, DDX5, DDX50, DDX6, DEDD, DELE1, DENND5B, DESI2, DGAT1, DGKB, DGKD, DHX33, DHX38, DHX57, DHX9, DIAPH1, DICER1, DLC1, DMWD, DNAJB5, DNAJC14, DNTTIP2, DOCK11, DPM2, DSG2, DSTYK, DUS1L, DUSP4, DUSP6, DYNC1LI2, DYNC2H1, DYNLL2, DYNLRB1, DYRK2, E2F2, E2F3, E2F7, ECI2, ECPAS, EDC3, EDEM1, EDEM3, EEF1A1, EEF1D, EEF2, EEIG1, EFCAB14, EFEMP1, EFHD1, EFNB2, EHD1, EHMT1, EIF1AD, EIF1B, EIF2S3, EIF3K, EIF4EBP1, EIF4EBP2, EIF4G2, EIF5, EIF5B, EIF6, ELF1, ELF2, ELOVL4, ELOVL5, EMC1, EMD, EPAS1, EPG5, EPHA4, EPHA7, EPO, EPOR, EPS15, EPS15L1, ERBB2, ERBB3, ERCC6, ESRP2, ETF1, ETS1, ETV3, EVC, EXOC7, EXTL3, EZR, FAM120A, FAM120AOS, FAM199X, FAM222B, FAM53B, FAM91A1, FASN, FAT1, FAT4, FBN1, FBN2, FBXL19, FBXL20, FBXO10, FBXO28, FBXO38, FBXO45, FBXO48, FCHO2, FGD4, FGFR1, FGFR2, FHIP1B, FIGN, FLG, FLNA, FMNL3, FNDC3B, FNDC4, FOXJ2, FOXM1, FRAT2, FURIN, FUS, FXR1, FZD4, G3BP1, G3BP2, GABARAPL1, GABRB3, GALNT18, GANAB, GATAD2B, GCNT1, GCSAM, GDE1, GDNF, GFM1, GFOD2, GFPT1, GGCX, GIGYF1, GINS3, GLDC, GLI1, GLRB, GNB2, GOLGA8A, GON4L, GPATCH2, GPR107, GPR157, GPR180, GPRIN1, GPSM2, GRB10, GRIN2A, GRINA, GRN, GSE1, GTF2IRD1, GTF3C3, GTF3C5, GTPBP2, H2AC11, H2AC6, H2AC7, H2AX, H2BC18, H4C16, H4C2, H4C3, H4C4, H4C5, H4C8, HACL2, HBP1, HBS1L, HDGF, HEG1, HELLS, HERPUD1, HEXIM1, HIF1AN, HIPK3, HK2, HMGA1, HMGA2, HMGB3, HMGCR, HMGN1, HNRNPF, HNRNPK, HNRNPU, HNRNPUL1, HOMEZ, HOXA13, HOXA3, HOXB5, HS1BP3, HSPA1A, HSPA1B, HSPBP1, HSPD1, HUWE1, HYCC2, IBA57, IER2, IER3IP1, IFRD2, IGF2, IGF2BP1, IGFBP4, IGSF3, IKZF3, IKZF4, IL6ST, INO80, INS-IGF2, INSR, INTS14, INTS5, IP6K1, IQGAP1, IRAK1, IRF4, IRS4, IST1, ISYNA1, ITFG2, IVL, JADE3, JARID2, JCAD, JUN, KBTBD7, KCMF1, KCTD21, KDELR1, KDM2A, KDM7A, KHNYN, KHSRP, KIDINS220, KIF18B, KIF1B, KIF24, KIF3A, KIF5B, KLC2, KLF1, KLF13, KLHDC10, KLHL15, KLHL21, KMT2B, KMT2C, KMT2D, KMT5C, KPNA4, KPNA6, KPNB1, KRT10, KRT5, KRT80, LACTB, LAMP1, LARP1, LBX2, LCLAT1, LDLR, LENG8, LEPROT, LETM1, LFNG, LIF, LIFR, LIN28A, LIN28B, LMNB1, LMTK3, LOXL2, LRCH2, LRIF1, LRIG1, LRP3, LRRC58, LRRC8A, LSM14B, LSM4, LSS, LTA4H, LTAP1, LTV1, LUC7L3, LYPLA1, LYPLA2, LZTS2, MANEA, MAP1B, MAP3K2, MAPK14, MAPKAP1, MAPKAPK2, MATR3, MAX, MAZ, MBD3, MBOAT2, MBTPS1, MCL1, MCRS1, MCUR1, MDFIC, MED1, MED22, MEGF9, MEPCE, MFHAS1, MGA, MIDEAS, MIMS2, MINK1, MKI67, MKNK2, MLEC, MLLT6, MMAB, MMP13, MMS22L, MNT, MOAP1, MOB1A, MON1B, MORF4L2, MPDU1, MRPL34, MRTO4, MT-ND6, MTA3, MTCL2, MTDH, MTERF1, MTF1, MTHFD2, MTMR12, MTMR2, MTMR3, MTMR4, MTNAP1, MTR, MTRF1L, MTUS1, MUC1, MUC16, MYEF2, MYH9, MYL9, MYLK, MYO19, MYO1B, NBEAL2, NBL1, NBN, NCAPD2, NCBP3, NCOA2, NCOA3, NDC1, NDOR1, NDRG1, NDUFS7, NEBL, NELFCD, NES, NETO2, NFATC2IP, NFATC3, NFE2L1, NFE2L2, NHERF2, NHSL3, NIBAN2, NIN, NIPBL, NKIRAS2, NLRP2, NME1, NME2, NNT, NOL4L, NOP10, NPDC1, NPEPPS, NPM1, NPTN, NPTX1, NR4A1, NR6A1, NRARP, NRAS, NRDC, NRIP1, NRP1, NSD2, NSFL1C, NSL1, NSUN2, NSUN3, NT5C2, NTRK3, NUCKS1, NUCLEOLIN, NUDT16L1, NUDT19, NUP133, NUP155, NUP205, NUP210, NUP37, NUP93, NXPE3, OAZ1, OGA, OGT, ORC5, OSBPL8, OTUB1, P4HB, PABPC1, PABPC3, PABPC4, PABPN1, PAK2, PALM2AKAP2, PALS1, PAM, PARD6B, PARP1, PARP12, PBX1, PCBP2, PCDH9, PCF11, PCSK7, PCTP, PDCL3, PDGFD, PDHB, PDS5A, PDXDC1, PDZD11, PEA15, PEBP1, PEDS1-UBE2V1, PER2, PEX13, PGR, PHC2, PHF20L1, PHIP, PICALM, PIGF, PIGW, PIKFYVE, PIP4K2B, PIP4K2C, PIP5K1C, PISD, PIWIL3, PKD1, PKM, PLA2G4F, PLAGL2, PLD3, PLEKHA1, PLEKHA6, PLEKHG3, PLEKHM3, PLXNB3, PLXND1, PMAIP1, POGK, POLG, POLR1F, POLR2C, POMK, POMT1, POP1, POP7, POU2F1, POU3F2, PPAN-P2RY11, PPARA, PPIF, PPL, PPM1D, PPM1H, PPP1CC, PPP1R12C, PPP1R37, PPP1R9B, PPP2CA, PPP2R1B, PPP4R3A, PRDM1, PRDM4, PRDX2, PRICKLE1, PRKAG1, PRKAR1A, PRKCA, PRMT2IP, PRR14, PRR14L, PRRC2A, PRRG4, PRRX1, PRXL2C, PSAP, PSAT1, PSG7, PSMB1, PSMD14, PSMG3, PTAR1, PTCH2, PTGES, PTOV1, PTP4A1, PTPN14, PTPRD, PUS1, PUS7, PWWP2A, PXN, QKI, QSER1, R3HDM2, RAB11A, RAB11FIP2, RAB14, RAB2A, RAD51D, RAF1, RANBP2, RAP2B, RAPGEF2, RASA2, RASAL2, RASGRP1, RASL10B, RASSF3, RASSF5, RBM12B, RBM14, RBM20, RBM39, RC3H1, RC3H2, RCE1, REPIN1, REST, RETREG2, RFWD3, RGS19, RHOV, RIMS4, RIPOR1, RIT1, RMND5A, RNASEH2A, RNF167, RNF19B, RNF213, RNH1, RNPS1, RORA, RPA1, RPA2, RPL3, RPL35A, RPL8, RPLP0, RPP14, RPS12, RPS28, RPS3A, RPS6KA1, RPS7, RREB1, RRP1, RRP7A, RRP8, RSPH3, RSRP1, RTL10, RTN3, RTN4, RUFY3, RYBP, S100A8, S1PR3, SACS, SAE1, SATB2, SBNO1, SCAF11, SCARB2, SCD, SCNN1A, SDE2, SDHB, SDK2, SEC22C, SEC23B, SEC23IP, SEC24A, SEC24B, SEC24C, SEC61A2, SEL1L, SELENON, SEMA4B, SEMA4C, SENP1, SERINC1, SERPINE1, SERTAD3, SET, SFT2D1, SFT2D2, SGO2, SGPL1, SH2B1, SH3BP2, SH3BP4, SHISA5, SHMT1, SIGMAR1, SIK2, SIM1, SIM2, SIN3A, SINHCAF, SIPA1L3, SIRAL2, SIRT5, SLC11A2, SLC16A4, SLC16A6, SLC19A1, SLC1A5, SLC25A1, SLC25A12, SLC25A19, SLC25A33, SLC35A4, SLC35G1, SLC38A1, SLC38A2, SLC38A9, SLC39A14, SLC39A9, SLC3A2, SLC5A3, SLC61A1, SLC67A2, SLC6A6, SLC71A2, SLC7A1, SLF2, SLFN13, SLFN5, SMAD7, SMARCA5, SMARCC1, SMARCD2, SMC2, SMC6, SMIM13, SMIM8, SMO, SMYD5, SNRK, SNRPB, SNX17, SNX18, SNX5, SOD2, SON, SORT1, SOX12, SOX4, SP1, SPAG9, SPARC, SPATA13, SPEN, SPRED1, SPRTN, SPTAN1, SRF, SRRM2, SS18, SSH2, SSR1, SSR3, STARD13, STARD7, STARD8, STC2, STK11, STK35, STOX2, STRN, STRN3, STS, STX16, STX3, STX6, STXBP3, SUGP2, SUN1, SUPT6H, SUPV3L1, SUV39H1, SUZ12, SV2A, SWSAP1, SYVN1, SZRD1, TACC2, TADA2B, TAF15, TAF6, TAOK1, TARDBP, TASOR, TBC1D1, TBC1D13, TBR1, TBXAS1, TCEAL8, TDG, TEAD1, TECR, TEF, TET2, TET3, TFRC, THAP3, THBS1, THRA, THRAP3, THUMPD1, THUMPD3, TIAM1, TIMM10, TIMM13, TIMM44, TMBIM6, TMED2, TMED7-TICAM2, TMEM101, TMEM126A, TMEM138, TMEM14C, TMEM177, TMEM200A, TMEM201, TMEM248, TMEM259, TMEM50A, TMEM63A, TMEM87A, TMEM9, TMOD3, TNFAIP3, TNFRSF10B, TNFRSF12A, TNFRSF1B, TNFSF15, TNPO2, TNRC6A, TNRC6B, TNRC6C, TOB2, TOR2A, TP53, TP53INP1, TPCN2, TPR, TPX2, TRAK2, TRIAP1, TRIB1, TRIM65, TSPAN14, TSPAN15, TTC9C, TTL, TUBGCP3, TVP23C, TXLNA, TXNIP, TXNRD1, UBA6, UBAP2L, UBE2W, UBE3C, UBN1, UBN2, UCHL3, UGCG, UGP2, UGT1A1, UHMK1, ULBP1, UNC13B, UNG, UNK, UNKL, URM1, USP34, USP36, USP8, VAPB, VARS1, VCAN, VCL, VCPIP1, VDAC1, VDR, VEGFA, VPS13A, VPS13C, VPS36, VPS37B, VPS37C, VWA5A, WAC, WAPL, WARS1, WASF2, WASHC5, WDR11, WDR45, WDR5, WDR55, WNK1, WNT10B, XIAP, XKR8, XPO1, XYLT2, YAP1, YIPF6, YOD1, YRDC, YTHDF2, YTHDF3, YWHAB, YWHAG, YWHAQ, YY1, ZBTB14, ZBTB34, ZBTB37, ZBTB38, ZBTB48, ZBTB7A, ZC3H11A, ZC3H13, ZC3H7B, ZDBF2, ZDHHC5, ZFC3H1, ZFHX3, ZFP62, ZFYVE1, ZHX1, ZMYND11, ZMYND8, ZNF106, ZNF12, ZNF121, ZNF212, ZNF260, ZNF280D, ZNF281, ZNF35, ZNF385A, ZNF395, ZNF398, ZNF460, ZNF483, ZNF543, ZNF562, ZNF592, ZNF654, ZNF703, ZNF704, ZNF714, ZNF768, ZNF775, ZNF776, ZNF792, ZNF805, ZNF875, ZSCAN29, ZSWIM4, ZSWIM6
Column: oncotarget-08-96154-s004.xls-Targets-HG-IEN_vs_NM-Unnamed_26
Caption: were related to ‘microRNAs in cancer’, ‘proteoglycans in cancer’, ‘hepatitis B’ and ‘cell cycle’ (**Supplementary Table 4**)

Paper: PMC5707088 (part 14 of 17)
